Paper: PMC4029955
Gene lists read by software from the paper's tables and supplementary files (Rummagene). Names were converted to human gene symbols, whatever the organism studied; row order is not kept.

Column: pone.0098076.s002.xlsx-TableS6_PBS-Unnamed_12
Caption: (IBD >0.125) and removed 23 individuals from downstream analyses. (Tables S1 and S2 in **File S2**)  This file contains Table S1 through Table S13. Table S1, Sample sizes of Siberian populations that were genotyped in this study. Table S2, Sample sizes of Siberian populations used in PBS tests. Table S3, Admixture dating for Siberian populations/groups. Table S4, Empirical ranks of the top 1% iHS windows in three Siberian population groups. Table S5, Empirical ranks of the top 1% XP-EHH windows in three Siberian population groups. Table S6, Empirical ranks of the top 1% PBS windows in Siberian populations. Table S7, Top 10 windows present in more than one selection test. Table S8, Window enrichment analysis of the top 1% ranking genes by haplotype homozygosity tests in three Siberian population groups. Table S9, Gene enrichment analysis of the genes with maximum PBS present in the top 1% windows in all Siberian populations. Table S10, Definition of gene lists hypothesized to be involved in cold adaptation. Table S11, Cold-adaptation genes among the top 1% ranking windows by haplotype homozygozity tests. Table S12, Cold-adaptation genes found in top 1% ranking PBS windows. Table S13, Significant windows in the iHS, XP-EHH and PBS tests that intersect with the significant SNPs for minimum winter temperature variable in Hancock et al. 2011 study.(XLSX)  Click here for additional data file
Genes (655): MCCC2, LRMDA, TMEM132B, MIPEP, DYM, TUT7, FAR1, OLFM3, PIEZO2, PIWIL3, LITAF, CNPY1, NPY, ST8SIA6, MTURN, GC, KAT6A, ZC3H12C, PCDH7, GPR158, KLF17, PCM1, HTR2A, FGGY, FOXD3, PRKG1, MDGA1, BMS1, KDM4C, CAAP1, CDH4, SORCS2, MYOF, GLYAT, KCNH8, NTN1, CELF2, NDFIP2, NRN1, RBFOX1, ITGBL1, SORCS3, SRGAP3, ELOVL4, BRMS1L, C6orf118, FHIT, EGR2, DPP10, EFCAB11, TBC1D22A, PRMT3, TNFSF8, SAMD3, STON1-GTF2A1L, NFIB, SBSPON, ZNF98, COL15A1, ADAMTS17, ASAH1, TRA2B, CLDN10, COL24A1, SLCO4C1, SASH1, NUP205, THRB, NTM, TOMM7, LIN7A, SLAIN2, CDH10, ANXA1, ZFHX4, JCAD, TNFAIP3, ATRN, FAM170A, ABCB11, FAT3, NELL2, RXFP1, SLC38A1, MAP1LC3B2, KCNAB1, KAZN, GAS7, TRIM62, CAMTA1, XKR4, PLD5, EEPD1, NXPH1, ZNF138, ASTN2, INPP4B, PTPRN2, RELN, CCT8L2, LARP1B, APIP, FBLN1, ZFHX3, EPCAM, GLB1, CORIN, ARHGAP5, SYNDIG1, TBXAS1, BOD1, MINDY4B, ZFPM2, TMTC1, KCNQ1, PEPD, BMPR1B, SLC25A33, GPC5, EHF, CALCOCO1, VWA3B, STK10, TBC1D1, GNGT1, ALK, KLHDC7A, RAB11FIP2, TMEM248, SH3BP4, BCAS1, NFIA, CSMD1, GSX1, NAV2, CADM2, DAPK1, AMER2, IFNGR1, ANK3, AKT3, ERBB4, IRF2BPL, PROM1, CTNNA3, C8orf34, FAM110B, MAGI2, CACNA1C, LSAMP, SIPA1L1, CLMN, ETV3, MALRD1, CALCR, ACTR3, POU5F1B, FZD7, DOCK10, OTOA, KL, SLC35D4, CERS3, SORBS1, COL4A1, TMPRSS3, SHROOM3, KCTD7, ST8SIA2, CRPPA, DNER, POLD3, TFCP2L1, MBP, RAD51B, CALM2, TPBG, DISC1, ZNF618, PRDM1, NWD2, ARHGEF26, RRAS2, PCDH15, HS1BP3, NAALADL2, CNTN5, SGCD, KHDRBS3, CRISP1, THSD4, SYT14, OR2K2, NPAS3, SLC15A4, GPC6, ASIC2, TBC1D8, PARVA, TTC32, S1PR1, ADAMTSL1, MNX1, AGAP1, OR4C46, CST1, GPR37L1, CDH13, CNOT2, DAB2IP, CTBP2, TRAM2, RAB31, GLIS3, C10orf90, CNTLN, OPCML, ARHGEF10, PDZD2, NCKAP5, SDK1, EPHB2, TRPM8, SEMA5A, IL1R1, NUDT12, KCNS3, FERMT2, CALB1, SMIM20, HS6ST3, ITGA6, COMMD10, APP, TLE1, DTNA, RAPGEF5, DYSF, PLEKHG3, HUNK, UGGT2, SCN1A, PAPSS2, CACNA2D3, ADAMTS18, NPS, OCA2, CHD6, STAT4, ITPR1, KLF12, PDE1C, LRRC28, LRRC4C, MGST1, MAGI1, ZNF521, SDC2, TTC6, NFIX, JADE2, LDB2, HERPUD2, PRLR, LYRM9, PDE4D, ZFYVE28, PATJ, C6, EPB41L4B, DPYS, EOMES, METTL8, DPF3, ABLIM1, FMN1, GMDS, ADH7, MYT1L, DNAJC3, TAFA1, GRAMD2B, SPP1, ATP8A2, RPH3A, ATXN1, DIP2A, TNFSF15, SCRG1, LARGE1, CRBN, HAPSTR1, SLC52A3, SPINK2, AADACL2, MGAT4C, HIVEP3, SYNPR, AP3B1, USP48, SEC14L1, BCL11A, ATP2B2, SLC19A3, MEGF6, PCMTD2, POU6F2, CTLA4, MRPS22, MMP16, NFASC, SCUBE1, DCAF5, DICER1, ZNF423, PROX1, TTC34, SDK2, SULF2, TNFRSF11A, AJAP1, SYPL1, GPR6, LRP1B, CDK5RAP2, IGF1, MYO3A, ARK2C, MPP7, ENOX1, LMO7, MME, NRG1, PBX3, ESRRG, DAB1, ZBTB20, DOK6, PDZRN3, KITLG, MTUS2, CTNNA2, KCNU1, AKR1C1, SNX29, RPS6KA2, RBM46, TLN2, PRR5L, TMEM200A, MTHFD1L, TBX15, TANK, CUBN, CMYA5, HSPA4L, CPEB4, ARHGAP24, ENPP6, JAM3, IL36R, SPTLC3, GPCPD1, DACT2, SPACA1, ELMO1, DMRT1, SOX5, IRF8, ETV6, RAP1GAP2, EPAS1, SLC12A7, ANK2, PRRC2B, CELF4, WWOX, SPATA17, CPQ, VWA5B1, CDC7, SLC39A8, DPYD, STRBP, RBFOX3, EGLN3, MTSS1, MAP1B, GABRB3, MYO3B, ZNF365, TENM4, PDLIM3, ITGA9, SGCZ, ZNF385B, COL22A1, PTPRD, KALRN, PRICKLE1, FOXP1, MBOAT1, DLGAP2, PRKN, PDHX, PDE2A, LRATD1, ROBO2, FARP1, ENTPD6, NOL4, LDLRAD3, FAXC, ITGB6, PHF21B, NWD1, ZFP64, LDLRAD4, FZD10, SMC3, TRIM36, CXCL12, DLG2, STXBP6, AVL9, TMEM74, HDAC9, LRRK1, FRAS1, ABI1, TMEM132D, SOD3, PRKD1, CRTC3, MRO, B3GNT2, NRXN1, RBMS3, HS3ST3A1, AKAP6, SH2D4B, SLC6A6, MYO18B, SLC37A3, ZNF354A, SYT9, ARHGEF3, LGR6, CNTNAP4, USPL1, GZMB, ZHX2, MED10, GALNTL5, MEF2C, HMGB1, CD2, SLIT2, BMP2, RGS6, TOX2, ANO3, DOCK5, AUTS2, SPCS3, THSD7A, VANGL1, KIF16B, FOXO1, BHLHE40, CATSPERB, ADGRL2, PHF2, KIF26B, ANKRD11, CNTN4, TENM2, SUCLA2, SCMH1, CSGALNACT1, SPAG16, NR3C1, FRMD4A, SYN3, ZPLD1, MSR1, FAM135B, WFDC1, CASZ1, IMMP2L, SLC25A21, MAPK10, ARMC9, TAB2, GNG2, TJP1, TMEM132C, BPNT2, GRM4, SIM1, FAM107B, PRDM2, SLC15A5, PPARGC1A, CCDC141, HSD17B3, PTPRA, ZNF708, ADAMTS14, BMPER, SORCS1, DLK1, PAX5, CREB1, LMTK2, OR4A5, NBEAL1, SYNJ2, NKAIN2, GABRG2, CADPS, JAKMIP1, LY86, PITRM1, PRKCB, TPD52, MTPAP, CYP39A1, ZMIZ1, SNRNP48, RBM26, TMEFF2, MYO16, SV2B, EML4, GRM5, AKR1E2, PRUNE2, ABCA13, TTC29, PLXNA4, MYO9A, NRG3, ZBTB7C, SMOC2, WIPF3, KCNMB4, NEGR1, ZNF438, KHDRBS2, MYLIP, RORA, LYZL2, COL23A1, CUL1, ZNF462, TMEM268, XKR6, TCERG1L, TNRC6B, MICU3, ARHGAP15, FSTL5, TSKU, SLC28A3, FUBP3, ALCAM, ITGA11, VAT1L, LRRC52, C8orf48, SLC30A10, NALCN, SH3GL3, ITGA8, BMP6, RCAN2, DTNBP1, PAMR1, SERINC5, SLC38A4, PARP1, MAP3K8, ALDH1A1, DENND4C, MYRFL, MTMR7, IL21, FGF14, POU2F1, MC2R, PPP2R2B, CCDC91, KCNQ3, SLC7A5, CAMKMT, GATA3, MRPS9, VEPH1, PSD3, LBH, TSC22D1, MYOM2, ZDHHC14, BLM, PPP1R12A, FBN1, CMPK2, ANKRD26, TSPAN18, CCDC178, TMPRSS4, CNTNAP2, CRISPLD2, ALDH1A2, PPFIA2, ETV1, HECW2, ITPRID1, FSTL4, COL13A1, CDH23, KIAA1958, TSHR, NSG2, RBM19, STOM, CHODL, RGS7, MEIS2, FOXN3, KCND3, RNASE3, CACNB2, RGCC, NLN, DMRT2, ATP6V1G3, ME3, TMEM26, PRKAR2B, ARHGAP26, CLYBL, AIG1, PTPRM, DGKB, SHISA9, TEAD1, DPH6, PLCB1, KCNIP4, CALN1, FOXP2, GALNT17, MCTP2

Column: pone.0098076.s002.xlsx-TableS10_genelist-Table_S10_Definition_of_gene_lists_hypothesized_to_be_involved_in_cold_adaptation
Genes (765): TRIP12, ADIPOQ, ITGA8, PSMC5, SLC27A1, NR1I2, CALCA, GNAO1, CACNA2D2, ADORA2B, CCT5, TRPM2, ACACB, APLN, DNAJA4, CCL2, EDNRA, AHR, EPHA3, SREBF1, CORIN, GATA3, THRA, HSP90B1, AKAP5, RGS2, ADCY9, PRDM8, HSD11B2, P2RX4, MYL12B, DNAJC27, HPN, THBS1, ACSM3, TCF7L2, NAV2, DNAJB5, CTBP1, CPT1B, MCOLN1, CIDEA, PRKCQ, ITPR1, PAX6, TRAP1, LEPR, NDST2, KCNMA1, TRIP13, TRIP6, GUCA2B, RPS6KB1, NUP62, FOS, CTSB, ABCC8, NRIP1, PTGS2, CXCL12, TP53, C4B, KNG1, DNAJB7, HTR2A, GATA4, HOXA3, RPS6KB2, AGTR2, SERPINA7, ACTN2, GYS1, ADH5, CD38, GMPR, PIK3C2A, GNG11, RAP1A, BRD8, DNAJC11, DNAJC10, CPB2, F2RL1, PRKAR1A, CTBP2, CALD1, PRDM1, FASN, GNG2, ADIPOR1, ARG2, STXBP1, PXN, TPM2, EIF2B3, DNAJC7, ATP6AP2, CRTC2, DNAJB14, GNGT1, NPPB, GDF3, LMOD1, ENPEP, FGF16, LRP5, CRH, GNG13, PRDM13, CYP11B2, PPP2R1A, CDX2, ATP1A4, EDNRB, GCLC, ADCY1, GNAT3, ODF1, CRNN, DNAJA3, SEC11C, GNG7, SLC2A4, MYL6B, CCT6B, PEBP1, PRDM14, PPARGC1A, CETN1, BCL2, SRA1, CD14, CAMKK1, DNAJC18, TRPV3, TRIP10, TAC3, PPM1A, CRYM, TFEC, AVPR1A, SMTNL1, PTPRO, ERO1A, ADIPOR2, CCT8, HSP90AA1, GNG12, INSR, RENBP, ABAT, AVPR1B, DIO1, ASIC3, PPARG, CD34, DNAJC15, TRH, OXT, HSPB8, STAC, DNAJB9, OXTR, PRKAG3, ATP7A, FTO, QRFP, MED17, ADRA2C, EDN2, NPR1, HSPD1, SERPINF2, CCT7, EEF2, TRIP11, LEP, NPPC, MLX, GNB4, DNAJB11, ADORA2A, AR, CPT1A, CPA3, PLCB1, SGK1, HOXD3, PCSK1N, GCGR, TGM2, C3AR1, PRKAA1, ID2, ADRB3, EPHB1, DBH, NFKBIB, NCOA3, NR1I3, TRPM4, GK, CACNA1E, STAT3, C5, HMGN3, KIT, ADRA1B, NFKBIA, FOXC1, CTSL, TRPV1, DNAJC16, PLCB3, TLN1, TPM4, SLC22A1, TNFRSF11A, EIF2B1, CEBPG, SLC12A5, HSPE1, SLC2A4RG, TH, TRPV4, CCNA2, SPCS3, PFKFB1, ITPR2, SLC25A6, BRS3, GNAI2, EIF2B5, GNAI1, PIK3R3, PKLR, EIF4B, ELOVL3, CCT4, TPM3, MCOLN2, SPCS1, VAMP2, GATA1, PIK3CA, SLC2A1, ACLY, NCF2, ARPP21, PDE8B, MED1, ACADM, PRKAR2B, JMJD1C, GIMAP5, GAS2L1, P2RY1, DNAJB2, MYL9, DNAJB1, CYP4A11, HSPA14, SLC25A14, DNAJC12, DNAJA1, CACNB2, EIF4G1, GNA14, MED30, MYH11, HOXA5, TRPM8, BBS10, DRD5, PLOD3, COPS2, YBX3, APLP1, NOX1, TKT, GLRX2, NCOA2, DNAJC9, TCP1, NR4A3, FOXE3, RPS6, RPS6KA2, TRPV6, REN, MTOR, HSCB, PPARGC1B, SCARA5, CALCB, SLC6A4, BMP7, GNA15, HSPA8, CAMKK2, SHH, UCP3, NOS3, CASP8, RPTOR, CPQ, DPP4, TPM1, CA12, LYN, CACNB3, MECP2, CCT3, PSMC3IP, TSHB, BDKRB1, IL1A, SECISBP2, AGTRAP, DRD2, EEF2K, NTS, DNAJB6, MTHFD2, TRPA1, PAX8, AGT, VEGFC, DNAJC3, TRPM7, HSPA6, GNB2, EN1, SST, MED12, FGF10, OSM, SYT5, PRKACA, EIF2B2, MED24, GNGT2, CALM3, KCNG2, DNAJC8, CYP4F12, ATG5, PTGER3, DDAH1, HSPA2, HOXB3, PIK3CB, ISL1, EDN3, GCH1, PRKCA, HSPA1A, CACNA1B, PKD2L2, NPPA, ECE1, CGA, NPR3, RELN, CNR1, ADCY7, DNAJC21, TWIST1, PRDM6, GCNT4, ENG, EIF2B4, MANF, TRPV2, CAB39L, SHC1, OASL, PPP2CA, TRPV5, KCNMB4, ALOX5, SLCO4A1, AGTR1, HSPA4L, PRDM5, CYP1A2, CYP4F2, F3, DNAJC30, SACS, NR1H4, IYD, TRPM3, TAC4, CALM2, CCNB1, BBS12, MED13, P2RX3, EPHX2, POMC, HSPH1, ACADL, PRKAG2, NOS1, PRKN, GNB1, TAC1, TSC1, PKD2L1, SLC25A5, GNAQ, PRDM15, GNB5, PRKACG, HMOX1, TSHR, GNG4, ST8SIA1, TRPC3, MED16, SLC25A27, LMO2, CRYAA, GRP, IL1B, HNF4A, ACE, HSPA12A, SLC16A2, EPAS1, TNFSF11, CACNA1A, PRDM12, PRDM4, FGF21, STRADA, DNAJC6, ADRA2A, AGPAT1, ACTG2, UTS2R, NKX2-1, TALDO1, P2RY2, SOD1, MYL6, CALM1, DNAJC13, SULT1B1, KCNMB2, SLC5A5, PIK3CD, ACVRL1, HRH1, TBXA2R, GPBAR1, VEGFA, GLP1R, CCNA1, ADCY3, EIF4EBP1, PTGS1, PKD2, ADRA1A, DUOX2, HSPA1L, PRKACB, UCP2, TGFB2, TPO, ACADVL, DNAJC19, MSTN, DNAJC1, TRPC4, CYCS, ERAP1, UTS2, ADRB2, CYSLTR1, HMGCR, ATP1A2, DNAJB4, TACR3, MAP2K1, ACE2, NCOA6, SORBS3, ASIC2, PKD1, DRD1, RB1, DNAJA2, GNAS, KCNJ6, COL1A2, TRPC1, AKT2, MYF5, ADM2, PRKAG1, PIK3C3, CEBPD, HSPB7, NPR2, MLXIPL, MLST8, TG, SMAD3, MYOF, PRDM2, TRPC6, IQGAP1, HSPA5, PRKAR2A, HBB, PMCH, CPT1C, P2RX2, RNPEP, CLPB, TNNI3, PRDM7, SPCS2, CEBPE, KCNJ8, MED4, CEBPB, RBM3, IL6, P2RX1, ELAVL1, PRDM11, KEL, DNAJC28, ADCY5, LIPE, PRKAB1, TSC2, BMP2, PPP2CB, GNG10, CCT2, ADCY8, CRYAB, CTSH, PRDM10, NISCH, EDN1, INS-IGF2, KLF9, PRKAA2, HSP90AB1, RBBP7, NEDD4L, ICAM1, GIP, RAMP2, SOCS3, HR, GYS2, ITGA1, CEBPZ, RHEB, NPFF, SNAP25, BDKRB2, PLA2G4A, TAF7, MMP9, UCN, GUCY1A1, GPX1, CACNA1C, PRMT2, MKKS, HYOU1, NPY1R, ALDH1A3, GNA11, DNAJC14, KCNK3, SLC52A3, CAB39, SIX1, STRADB, NOX3, PDE5A, CTNNB1, THRB, CXCL10, HSPA4, UCP1, VCL, PRKG1, HSF1, DRGX, FGF19, IFT25, SORBS1, KCNJ11, CASP6, DNAJC25, CCT6A, CHGA, CPS1, PRKAR1B, F2R, GNG3, HSPA13, CKMT1A, CBS, TRPM1, SEC11A, FGF8, ATP1A1, PRKAB2, TBXAS1, KCNB1, RXRB, CKMT1B, DNAJB8, GAK, CAV1, TRPM6, ITGB5, FOXE1, BBS4, ADCY4, HAND2, DNAJC5G, FGF2, HSPB3, IL18, THRAP3, ADRA1D, FFAR1, ADORA1, CCKAR, ERAP2, CKMT2, PPP2R1B, MYH6, NR2F6, ITPR3, NR0B2, FFAR4, SLC2A2, PIK3R2, CASQ1, SLC8A1, DNAJB13, GCG, CFTR, RBL1, HTR2B, HSPB1, HTR1B, ATP1A3, THADA, BMPR2, APOE, FOXS1, HSPA9, GAS6, RHOC, TRPC5, MED14, HHEX, STK11, PIK3R1, FGF1, ACTA2, TNF, CARTPT, CYBA, ADM, TRPC7, SLC25A4, DNAJC5B, WNK1, PPARA, CDKN1A, PLCB2, ADCY2, KCNC2, WNT4, MKI67, HSPA12B, GSK3A, GNG8, HMGCS2, PCSK1, PPP2R5D, TRIP4, UTS2B, AKT1, DRD3, NGFR, RAPGEF4, CX3CL1, ACOT11, ADCY6, LXN, DHX9, CHRM3, DNAJB12, IRF1, DNAJC4, PDGFB, GNB3, GCLM, HSPB6, TBX1, MYLK, PCSK5, GNG5, NKX2-5, GTF2B, LY6E, CACNA1D, DNAJC24, STX1A, PTPRM, ADRB1, DNAJC22, CREB1, NSD1, CTSS, PRDM16, INS, AVPR2, MCOLN3, NPY, CYP11B1, VGF, EIF4E, NCOR1, FOXC2, AVP, DNAJC17, HSPA1B, RAPGEF3, C4A, HSPB2, DNAJC5, MC3R, IER3, KCNS3, TRPM5, XYLT1, RAP1B, PFKFB3, SEC63, DNAJC2, TAF11, TACR1, GPR119, PRDM9, PIK3CG, CIRBP, DIO2, PSIP1, COBL

Column: pone.0098076.s002.xlsx-TableS10_genelist-Unnamed_1
Genes (778): SPCS2, CACNB2, MCOLN1, CCT5, CRNN, IL18, AVPR2, ADIPOQ, MLX, ZNHIT3, CPT1A, ACADVL, ADRB2, HSPA1L, PIK3R1, UTS2B, NPFF, VCL, NPR3, PRKAG3, DRD5, RPTOR, TRIP11, SLC16A2, ACACB, PRKACB, TAC3, DNAJB8, PAX8, YBX3, ADM, NKX2-5, EEF2K, VGF, ADCY5, ADIPOR2, HAND2, C5, UCN, SNAP25, ACADL, ISL1, TGFB2, CALD1, GNG11, RNPEP, NR1I2, UCP1, TRAP1, PRKCA, STAT3, TRPV1, CYP4A11, TWIST1, C3AR1, GATA4, PRKCQ, EPHB1, DRD1, RPS6KB2, SLC25A6, ADRA1B, MYLK, QRFP, SLC2A1, TAC1, GNB5, GNB2, CALM3, ADCY7, AKAP5, MYH11, NPPB, EPAS1, CX3CL1, MKI67, VEGFA, FGF1, DBH, ACE, HSP90AB1, IYD, GNA11, HSPA8, ACOT11, DNAJC5, WNK1, DNAJC3, CPA3, C4B, TSHB, ACTN2, GNGT1, GNAI1, PPARGC1B, CACNA1B, AR, KCNJ11, PAX6, RAPGEF3, GNG2, TAF7, CRH, SLC25A4, P2RX1, ADCY3, TP53, ARG2, GAS6, NDST2, NUP62, TRIP12, HSPA2, PRKACG, TCP1, ATP6AP2, DNAJC16, HMOX1, GNB1, CD14, KNG1, MTOR, DNAJB12, PRDM5, HSPA9, SLC22A1, ATP1A2, TBXA2R, ADORA1, TH, HSPA1B, PFKFB3, CASP12, KLF9, MYL9, PKLR, TRPC4, TRPM6, THRB, CASP6, TBXAS1, PDGFB, TPO, PRDM15, MT-CO2, NFKBIA, NCOR1, CTBP2, FGF21, PTGER3, PKD2, TRPM7, DNAJB7, GNA14, ATP1A1, CIDEA, GCLM, TACR3, BMP2, PSMC5, TRPM4, HSPE1, CKMT2, BBS10, CDX2, AGTR2, TRPC6, MED12, OSM, TRPC1, ITPR2, LMO2, NFKBIB, TRPA1, PTPRM, EIF4E, PIK3R2, GCGR, CYP11B2, BMPR2, NCF2, SLC6A4, HOXA3, MICA, PCSK5, DNAJC1, CAMKK2, CPT1C, SIX1, ADM2, PCSK1, PLA2G4A, PRDM13, MMP9, HSPA12B, GRP, IL1A, CGA, GIP, PRDM14, DUOX2, ELOVL3, TRPM5, CHRM3, ADORA2B, INS-IGF2, ALDH1A3, ADH5, SEC11A, CYP4F2, HSF1, CKMT1B, HSPA1A, PRDM12, MC3R, MYL6B, HSPA4L, DNAJA2, FFAR1, SLC25A27, SST, DNAJB4, DRD2, PRDM4, GNAO1, CXCL10, PRDM11, PRKAR1B, PSMC3IP, F3, DNAJC4, SOCS3, PRKACA, ADRA1D, IL6, HOXD3, ADCY2, ACE2, HSPB1, CYP4F12, CNR1, HSCB, HBB, EIF4G1, CAV1, SGK1, ADIPOR1, TFEC, NPR1, BRS3, DIO3, RAP1A, AGTRAP, INS, TRPV3, CHGA, NKX2-1, NOS3, DNAJC27, BBS12, GPX1, SLC27A1, CCT6A, F2R, PRKAR1A, ASIC2, PRDM6, ACVRL1, TACR1, SLC25A5, AKT1, BBS4, CCL2, RXRB, ODF1, EIF4EBP1, MED17, DNAJC8, RASL10B, ADRA2A, GTF2B, CTSL, KCNG2, DNAJC28, DNAJB2, GNG3, KCNK3, PTGS2, DNAJA4, NOX3, PPP2R1A, ADRA2B, PPARA, DNAJB5, TPM1, BMP7, GCG, EDNRB, TRIP10, TRPV4, PPARGC1A, HRH1, HSPH1, HSPB9, ATP1A4, CD38, KCNS3, PLOD3, HSP90B1, HSPA6, NPY1R, SECISBP2, SLC2A2, LIPE, CALCB, TRPC5, CRYAA, HSP90AA1, DNAJC21, CTNNB1, SHC1, EIF2B1, NR4A3, TGM2, PLCB3, NGFR, TG, PRKN, MYL12B, TSHR, LEP, CYBA, CEBPB, UTS2, ITPR3, AGT, GJA5, TRPV5, SHH, PPARG, TKT, CPT1B, PDE5A, DNAJC25, RGS2, SORBS3, GCH1, TNF, EDNRA, PLCB2, GNG4, DNAJB1, TRIP13, TNNI3, RAPGEF4, CRYM, ADRB3, CRTC2, ELAVL1, ATG5, HSPA4, HSPA5, HMGCS2, DHX9, SEC63, ADCY1, ADRA2C, CCT8, DNAJC10, ADRB1, GNG10, COL1A2, PRKG1, PIK3CB, NR1H4, KCNMB2, APLP1, ST8SIA1, NOS1, HOXA5, FOXC2, GPR119, GYS2, PRKAA2, ADORA2A, MTHFD2, SACS, TRIP6, PMCH, TNFSF11, MAP2K1, DNAJC14, STX1A, PKD2L2, CEBPE, FFAR4, SULT1B1, PPP2CB, DNAJC2, PFKFB1, WNT4, ACLY, MYH6, GCNT4, MSTN, HSPB7, AGPAT1, KCNJ8, CACNA1D, ITGB5, TRPC7, MCOLN2, GNAS, KEL, RBL1, DNAJC6, ITGA1, CACNA1E, PRKAB2, PRKAG2, TCF7L2, KCNB1, ID2, THADA, EDN2, THRA, GNG8, NAV2, DNAJC12, GIMAP5, ADCY9, ECE1, GNAQ, GNAI2, NPY, CLPB, PPP2R1B, KCNMA1, GNAT3, TPM4, P2RX4, CKMT1A, STRADA, GAK, ATP1A3, DIO2, GNA15, PRDM8, AKT2, MED1, COBL, CTSH, NPPA, EPHX2, RB1, CTSS, TRPM1, FOXS1, MYOF, TPM3, ERAP2, RAP1B, PEBP1, THBS1, FGF10, STXBP1, MECP2, DNAJC24, CYCS, MLST8, GUCY1A1, THRAP3, MED30, SMTNL1, MICB, FTO, DIO1, CCT2, PTPRO, ICAM1, ENPEP, PCSK1N, CYSLTR1, CAMKK1, CCT3, DNAJC17, ERAP1, HYOU1, NR1I3, GLP1R, CALM1, ABAT, GNG5, GK, PIK3CA, CACNA1A, DNAJB11, PDE8B, RELN, MED4, DNAJC5B, NR0B2, CAB39, FOXE1, PIK3C3, AVPR1A, ADCY4, HSPA12A, NSD1, NCOA2, XYLT1, HSPB6, HTR1B, CBS, SLCO4A1, NOX1, GCLC, NR2F6, PRDM16, SPCS1, GATA1, NPPC, STK11, PSIP1, CYP1A2, KCNJ6, VAMP2, NISCH, RPS6KB1, ATP7A, CDKN1A, IL1B, CARTPT, P2RX2, PRDM1, SREBF1, PRDM2, CETN1, ITGA8, AVP, SLC12A5, RBBP7, LEPR, CCNA2, SYT5, CIRBP, BCL2, OXT, PKD2L1, UTS2R, GDF3, CEBPD, POMC, SCARA5, TLN1, FGF8, EEF2, IER3, IQGAP1, PRKAR2B, AVPR1B, MED24, MED14, CEBPG, GNB3, PKD1, DNAJB14, CYP11B1, UCP2, SMAD3, SLC2A4, MKKS, ADCY6, NRIP1, SPCS3, PRKAA1, CPS1, ALOX5, CACNA2D2, TSC1, HTR2B, GLRX2, REN, SORBS1, PRKAR2A, TSC2, CEBPZ, DRD3, SEC11C, EIF4B, FOS, EIF2B3, EDN3, C4A, PRKAG1, SERPINA7, KIT, CTBP1, ERO1A, EIF2B5, GSK3A, PRDM10, GNGT2, HSD11B2, LRP5, CCL5, GNG12, DNAJC30, HSPB8, NTS, PRDM9, DNAJA1, DNAJA3, BRD8, CA12, LXN, TRPM3, ARPP21, TRPM8, ABCC8, P2RY2, HSPD1, GMPR, DNAJC18, SLC25A14, PPM1A, PPP2CA, BORCS8-MEF2B, GNG13, STAC, SRA1, AGTR1, SLC52A3, FGF19, SLC2A4RG, CCNA1, SERPINF2, NCOA6, DRGX, CRYAB, TRPC3, DPP4, RBM3, DNAJC9, UCP3, APOE, MED13, LMOD1, EIF2B4, CREB1, ACSM3, HSPA13, DNAJC15, PTGS1, PPP2R5D, CASP8, TAF11, MYL6, TRIP4, CTSB, TPM2, GNG7, ACADM, SOD1, CCT7, ASIC3, EIF2B2, NCOA3, SOD2, RPS6KA2, GPBAR1, FGF2, TRH, CACNA1C, DDAH1, OASL, CALM2, CPB2, HSPA14, DNAJC11, ACTA2, INSR, CD34, PIK3CG, EPHA3, HMGN3, MYF5, DNAJC5G, FASN, GYS1, MANF, EN1, KCNMB4, ENG, LYN, TRPM2, LY6E, DNAJC22, DNAJC13, RAMP2, PIK3R3, HHEX, HMGCR, CCT6B, TNFRSF11A, GNB4, NPR2, STRADB, JMJD1C, IFT25, RENBP, PRDM7, HR, NEDD4L, AHR, COPS2, CORIN, ITPR1, IRF1, CCT4, TRPV6, SLC5A5, TRPV2, MLXIPL, ADCY8, PXN, BDKRB2, MCOLN3, P2RY1, CXCL12, MED16, SLC8A1, PRKAB1, MARCKS, CFTR, VEGFC, FGF16, HOXB3, ACTG2, HPN, TALDO1, CCKAR, HTR2A, PRMT2, CCNB1, APLN, GATA3, DNAJB13, ADRA1A, PLCB1, CAB39L, PIK3C2A, DNAJB6, HSPB3, RPS6, P2RX3, BDKRB1, F2RL1, CALCA, KCNC2, CACNB3, ACACA, GUCA2B, TAC4, RHOC, FOXC1, FOXE3, DNAJB9, DNAJC7, RHEB, HNF4A, GAS2L1, TBX1, EDN1, OXTR, PIK3CD, CASQ1, DNAJC19

Column: pone.0098076.s002.xlsx-TableS13_Hancock-Unnamed_17
Genes (32): DISC1, SDCCAG8, CORIN, PCNP, NKAIN2, SDK1, TSPAN13, ALK, SLC38A4, POLD3, GPC6, LONP2, CNTNAP2, NRG1, PSD3, PLD5, SGSM3, PLXNA4, LAMA2, MX2, PPFIA2, GRM4, DSCAM, CNTN4, SORCS2, MEIS2, TMPRSS3, GALNT16, ITGB8, MRTFA, FOXN3, NRXN1
